Source: Rummagene, which extracts columns of genes from supplementary tables. Genes are given as human symbols even where the study used another organism, and not in the table's order.

Genes (5): NFATC3, NFATC4, NFAT5, NFATC1, NFATC2
Column: fonc-11-651057.nxml--Name; fonc-11-651057.nxml--Ensembl_entry
Caption: Several alternative names exist for each NFAT member, and they are all reported in **Table 1**  Summary of key features of human NFAT genes, mRNAs and proteinsENSG00000101096ENSG00000131196ENSG00000100968ENSG00000072736ENSG00000102908

Paper: PMC8047411
